Paper: PMC5240561
Source: Rummagene, which extracts columns of genes from supplementary tables. Genes are given as human symbols even where the study used another organism, and not in the table's order.

Column: srep40716-s1.doc-0-Name
Caption: Supplementary Information
Genes (16): CXCR4 LEF1 CYP2E1 CYP1A2 TCF7 AXIN2 CYP2B6 CPS1 SOX17 CTNNB1 CYP7A1 CYP3A4 FOXA2 APOC1 GATA4 PCK2
